Paper: PMC4158050
Gene lists read by software from the paper's tables and supplementary files (Rummagene). Names were converted to human gene symbols, whatever the organism studied; row order is not kept.

Column: 12864_2013_6405_MOESM1_ESM.xls-Pathway_wsie_gene_list_for_heat-GeneSymbol
Caption: we conducted microarray and bioinformatics analyses. The Agilent custom 4x44K chicken long oligo microarray [**1**]  Additional file 1: Relative expression of 337 genes related to the pathogenesis of ovarian cancer in pair-wise comparisons. aCCvsCN—control cancer vs control normal. bFCvsCN—flax cancer vs control normal. cFCvsCC--flax cancer vs control cancer. dFCvsFN—flax cancer vs flax normal. eFNvsCC—flax normal vs control cancer. fFNvsCN—flax normal vs control normal. (XLS 70 KB)
Genes (260): ACTA2, ACVR2A, ACVR2B, ADAM17, ADAMTS13, ADAMTS17, ADCY5, ADCYAP1, AKT1, AKT3, ANGPT1, ARHGAP18, ARHGAP28, ARL3, ATAD1, ATF2, ATF6, ATG5, ATP11A, ATP11B, ATP2B1, ATP2B4, ATP5MF, ATP5PB, AXIN2, BAG1, BAG2, BCAR3, BCL2, BMP15, BMP3, BMP5, BMPR1B, BOC, BTD, CAMK2A, CAPZA2, CAPZB, CAV1, CCND1, CCND2, CCNG1, CDH17, CDH18, CDH2, CDH20, CDH4, CDH6, CDHR1, CDKN3, CHD1, COL19A1, COL1A2, COL20A1, COL4A3, CPS1, CSNK1A1, CSNK2A1, CTNNA2, DBH, DCP1A, DISP3, DKK2, DKK3, DLK1, DMAC2L, DNAJC12, DUSP6, E2F8, EFNB1, EGF, EIF2S3, EIF3I, EIF4E2, ELMO2, EP300, EPHA2, EPHA3, EPHA4, EPHA5, ERG, F9, FASLG, FAT2, FGF1, FGF13, FGF3, FGF4, FGF8, FLT4, FOS, FOXG1, FOXP1, FYN, FZD1, FZD10, FZD3, FZD8, GABPA, GDF5, GK, GLI2, GLI3, GNA13, GRB10, GREM1, HAL, HDAC10, HDAC11, HDAC8, HES1, HES5, HKDC1, HMGB1, HOXA1, HOXA2, HOXA7, HSPB2, IFNAR2, IFNG, IGF1, IGF1R, IGF2R, IL10, IL10RB, IL13RA1, IL2, IL20RA, IL4, IL7, INHBA, INPP5B, INSR, ITCH, ITGA1, ITGA6, ITGA8, ITGB1, ITPR1, JAG1, JAK1, JAK2, JUN, LIMS2, MAML1, MAP1A, MAP1B, MAP3K4, MAPK1, MAPK14, MDM4, MYCBP2, MYCN, MYH1, MYH6, MYL1, NEDD9, NFATC3, NOTCH1, NOTCH2, PAK5, PARP1, PCDH17, PCNA, PDGFA, PDGFRA, PDGFRB, PERP, PHLDB2, PIAS4, PIK3C2B, PIK3R5, PKD1, PKN2, PLA2G4A, PLCH1, PPARD, PPP2CB, PPP2R2A, PPP2R2C, PPP3CA, PRKAA2, PRKACB, PRR5, PRRG1, PSEN1, PSEN2, PSMA4, PSMB1, PSMD10, PSMD6, PSME4, PTCHD1, PTPN1, PTPN2, PTPRA, RAB20, RAB2A, RALB, RBP1, REL, RGS12, RGS18, RHOB, ROCK1, RPRML, RPS27L, RPS6KC1, RRM2, SAP30, SEC24D, SIRT1, SMAD1, SMAD9, SMOX, SMURF2, SNAI2, SOCS2, SOCS4, SREK1, ST7, ST7L, STK11, SUMO1, SUZ12, TGFB2, TGFBR1, TIAM1, TLL1, TLR2, TLR3, TLR4, TLR5, TLR7, TMEM47, TNFSF15, TOM1, TPK1, TRIM23, UBB, UBE2D1, UBE2I, UBE2Q2, UBE4B, VAV2, VAV3, VCL, VEGFA, WNT16, WNT2B, WNT3, WNT3A, WNT5A, WNT5B, WNT7A, WNT8A, WNT9A, WRNIP1, YES1, YWHAQ
